Source: Rummagene, which extracts columns of genes from supplementary tables. Genes are given as human symbols even where the study used another organism, and not in the table's order.

Genes (9): FTO, IGF2BP2, IGF2BP3, METTL3, METTL5, YTHDC1, YTHDC2, YTHDF1, YTHDF2
Column: 12964_2023_Article_1078.pdf-3-m6A_regulator; 12964_2023_Article_1078.nxml--m
Caption: in a higher level of weight and insulin resistance in their offspring [82]. Table **1**  The physiological function of m6A RNA methylation in female reproductive systemYTHDC1YTHDC2YTHDF1YTHDF2METTL3IGF2BP2/IGF2BP3IGF2BP3IGF2BP2METTL5FTO

Paper: PMC9996912
